Source: Rummagene, which extracts columns of genes from supplementary tables. Genes are given as human symbols even where the study used another organism, and not in the table's order.

Genes (7): CTSD HIF1A IL6 MMP2 RELA TNF VEGFA
Column: DataSheet2.DOCX-0-Primers; DataSheet2.DOCX-1-Gene
Caption: Click here for additional data file

Paper: PMC10771845
